Gene lists read by software from the paper's tables and supplementary files (Rummagene). Names were converted to human gene symbols, whatever the organism studied; row order is not kept.

Genes (7): CANX, CD63, CD81, FLOT1, GAPDH, LAMP1, TSG101
Column: 10020_2025_1416_MOESM1_ESM.xlsx-S3-Table_S3_List_of_primary_antibodies_and_conditions_used_for_immunoblotting

Genes (1790): AADAT, AARS2, AASS, ABAT, ABCA9, ABCB10, ABCB6, ABCB7, ABCB8, ABCD1, ABCD2, ABCD3, ABHD10, ABHD11, ACAA1, ACAA2, ACACA, ACACB, ACAD10, ACAD11, ACAD8, ACAD9, ACADL, ACADM, ACADS, ACADSB, ACADVL, ACAT1, ACCS, ACE, ACE2, ACLY, ACO1, ACO2, ACOD1, ACOT11, ACOT13, ACOT2, ACOT7, ACOT9, ACP6, ACSF2, ACSF3, ACSL1, ACSL6, ACSM1, ACSM2A, ACSM2B, ACSM3, ACSM4, ACSM5, ACSS1, ACSS3, ACTA1, ACTA2, ACTB, ACTC1, ACTG1, ACTG2, ACTN1, ACTN4, ACTR3, ADAM10, ADAMTS2, ADAMTS3, ADCK1, ADCK2, ADCK5, ADCY10, ADHFE1, ADIPOQ, ADK, AFG1L, AFG3L2, AGK, AGL, AGMAT, AGO1, AGO2, AGO3, AGO4, AGPAT4, AGPAT5, AGXT, AGXT2, AHCYL1, AHSG, AIFM1, AIFM2, AIFM3, AK2, AK3, AK4, AKAP1, AKAP10, AKR1B10, AKR7A2, ALAS1, ALAS2, ALB, ALDH18A1, ALDH1A1, ALDH1B1, ALDH1L1, ALDH1L2, ALDH2, ALDH3A2, ALDH4A1, ALDH5A1, ALDH6A1, ALDH7A1, ALDH9A1, ALDOA, ALKBH1, ALKBH7, AMACR, AMT, ANGEL2, ANTKMT, ANXA1, ANXA11, ANXA13, ANXA2, ANXA3, ANXA4, ANXA5, ANXA6, ANXA7, ANXA8, ANXA9, APEX1, APOA1, APOA2, APOA4, APOA5, APOB, APOBEC1, APOBEC3F, APOBEC3H, APOBEC4, APOC1, APOC2, APOC3, APOC4, APOD, APOE, APOF, APOH, APOL1, APOL2, APOL3, APOL4, APOL5, APOL6, APOLD1, APOM, APOO, APOOL, APP, ARF5, ARF6, ARG2, ARL2, ARMC10, ARMCX1, ARMCX2, ARMCX3, ARMCX6, ARRDC1, ASF1B, ASPNAT, ATAD1, ATAD3A, ATAD3B, ATG101, ATG13, ATG16L1, ATG2A, ATG2B, ATG5, ATG9A, ATG9B, ATP23, ATP5F1A, ATP5F1B, ATP5F1C, ATP5F1D, ATP5F1E, ATP5IF1, ATP5MC1, ATP5MC2, ATP5MC3, ATP5ME, ATP5MF, ATP5MF-PTCD1, ATP5MG, ATP5MJ, ATP5MK, ATP5PB, ATP5PD, ATP5PF, ATP5PO, ATPAF1, ATPAF2, ATPSCKMT, AUH, AURKAIP1, B4GAT1, BAD, BAK1, BAX, BBC3, BCAT2, BCKDHA, BCKDHB, BCKDK, BCL2, BCL2A1, BCL2L1, BCL2L10, BCL2L11, BCL2L13, BCL2L2, BCO2, BCS1L, BDH1, BID, BIK, BLOC1S1, BMP1, BNIP3, BNIP3L, BOK, BOLA1, BOLA3, BPHL, BSG, BZW1, C15orf61, C1QA, C1QB, C1QBP, C1QC, C1QL1, C1QL2, C1QL3, C1QL4, C1QTNF1, C1QTNF2, C1QTNF3, C1QTNF4, C1QTNF5, C1QTNF6, C1QTNF7, C1QTNF8, C1QTNF9, C1QTNF9B, C1R, C1RL, C1S, C2, C2orf69, C3, C4A, C4B, C5, C5AR2, C5orf63, C6, C6orf136, C7, C8A, C8B, C8G, C8orf82, C9, CA5A, CA5B, CALR, CANX, CARS2, CASP3, CASP8, CASP9, CAT, CAV1, CAV2, CAV3, CBR3, CBR4, CCBE1, CCDC127, CCDC51, CCDC90B, CD101, CD36, CD44, CD47, CD55, CD59, CD5L, CD63, CD74, CD81, CD82, CD9, CD93, CDH17, CDK5RAP1, CENPA, CEP89, CERT1, CFB, CFD, CFH, CFI, CHCHD1, CHCHD10, CHCHD2, CHCHD3, CHCHD4, CHCHD5, CHCHD6, CHCHD7, CHDH, CHMP1A, CHMP1B, CHMP2A, CHMP2B, CHMP3, CHMP4A, CHMP4B, CHMP4C, CHMP5, CHMP6, CHPT1, CISD1, CISD3, CKMT1A, CKMT1B, CKMT2, CLPB, CLPP, CLPX, CLSTN1, CLTC, CLU, CLYBL, CMC1, CMC2, CMC4, CMPK2, CNDP2, COA1, COA3, COA4, COA5, COA6, COA7, COA8, COASY, COL10A1, COL11A1, COL11A2, COL12A1, COL13A1, COL14A1, COL15A1, COL16A1, COL17A1, COL18A1, COL19A1, COL1A1, COL1A2, COL20A1, COL21A1, COL22A1, COL23A1, COL24A1, COL25A1, COL26A1, COL27A1, COL28A1, COL2A1, COL3A1, COL4A1, COL4A2, COL4A3, COL4A4, COL4A5, COL4A6, COL5A1, COL5A2, COL5A3, COL6A1, COL6A2, COL6A3, COL6A5, COL6A6, COL7A1, COL8A1, COL8A2, COL9A1, COL9A2, COL9A3, COLGALT1, COLGALT2, COLQ, COMT, COMTD1, COQ10A, COQ10B, COQ2, COQ3, COQ4, COQ5, COQ6, COQ7, COQ8A, COQ8B, COQ9, CORO1C, COX10, COX11, COX14, COX15, COX16, COX17, COX18, COX19, COX20, COX4I1, COX4I2, COX5A, COX5B, COX6A1, COX6A2, COX6B1, COX6B2, COX6C, COX7A1, COX7A2, COX7A2L, COX7B, COX7B2, COX7C, COX8A, COX8C, COXFA4, COXFA4L3, CPOX, CPS1, CPT1A, CPT1B, CPT1C, CPT2, CR1, CR1L, CR2, CRAT, CRLS1, CROT, CRY1, CRYZ, CS, CSKMT, CTHRC1, CTSD, CXCL8, CYB5B, CYB5R3, CYC1, CYCS, CYP11A1, CYP11B1, CYP11B2, CYP24A1, CYP27A1, CYP27B1, D2HGDH, DAP3, DARS2, DBI, DBT, DCAKD, DCXR, DDX28, DECR1, DELE1, DGLUCY, DGUOK, DHODH, DHRS1, DHRS2, DHRS4, DHRS7B, DHTKD1, DHX30, DIABLO, DLAT, DLD, DLST, DMAC1, DMAC2, DMAC2L, DMGDH, DMPK, DNA2, DNAJA3, DNAJC11, DNAJC15, DNAJC19, DNAJC28, DNAJC30, DNAJC4, DNLZ, DNM1L, DTYMK, DUS2, DUT, EARS2, EBI3, ECH1, ECHDC1, ECHDC2, ECHDC3, ECHS1, ECI1, ECI2, ECSIT, EEF1A1, EEF1A2, EEF1G, EEF2, EFHD1, EGF, EHHADH, ELAC2, ENDOG, ENO1, EPHX2, ERAL1, ERP44, ETFA, ETFB, ETFBKMT, ETFDH, ETFRF1, ETHE1, EXD2, EXOG, EXT1, EXT2, FABP1, FAHD1, FAHD2A, FAM162A, FAM185A, FAM3C, FARS2, FASN, FASTK, FASTKD1, FASTKD2, FASTKD3, FASTKD4, FASTKD5, FAT4, FAU, FBXL4, FCN1, FCN2, FCN3, FDPS, FDX1, FDX2, FDXR, FECH, FGA, FGB, FGF1, FGF2, FGG, FH, FHIT, FIS1, FKBP10, FKBP8, FLAD1, FLNB, FLOT1, FLOT2, FMC1, FN1, FOXK2, FOXRED1, FPGS, FTH1, FTMT, FUNDC1, FUNDC2, FXN, GADD45GIP1, GAPDH, GARS1, GATB, GATC, GATD3, GATM, GCAT, GCDH, GCLC, GCSH, GDAP1, GFER, GFM1, GFM2, GHITM, GLDC, GLOD4, GLRX2, GLRX5, GLS, GLS2, GLUD1, GLUD2, GLYAT, GLYCTK, GNA11, GNA12, GNA14, GNA15, GNAI1, GNAI2, GNAI3, GNAL, GNAO1, GNAQ, GNAS, GNAT1, GNAT2, GNAT3, GNAZ, GOLGA2, GOLPH3, GOT2, GPAM, GPAT2, GPC1, GPC2, GPC3, GPC4, GPC5, GPD1, GPD2, GPI, GPT2, GPX1, GPX4, GRHPR, GRPEL1, GRPEL2, GRSF1, GSN, GSR, GSTK1, GSTZ1, GTPBP10, GTPBP3, GTPBP6, GUF1, GUK1, H1-0, H1-1, H1-10, H1-2, H1-3, H1-4, H1-5, H1-6, H1-7, H1-8, H2AB1, H2AB2, H2AC1, H2AC11, H2AC12, H2AC14, H2AC18, H2AC20, H2AC21, H2AC25, H2AC4, H2AC6, H2AC7, H2AJ, H2AL3, H2AP, H2AX, H2AZ1, H2AZ2, H2BC1, H2BC11, H2BC12, H2BC12L, H2BC13, H2BC14, H2BC15, H2BC17, H2BC18, H2BC21, H2BC26, H2BC3, H2BC4, H2BC5, H2BC9, H2BK1, H2BW1, H2BW2, H3-3A, H3-4, H3-5, H3-7, H3C1, H3C15, H3Y1, H3Y2, H4C1, H4C7, HADH, HADHA, HADHB, HAGH, HAO2, HARS2, HCCS, HDHD3, HDHD5, HEBP1, HEMK1, HFE, HGD, HIBADH, HIBCH, HIGD1A, HIGD2A, HINT1, HINT2, HINT3, HLA-A, HLA-B, HLA-C, HLA-DMA, HLA-DMB, HLA-DOA, HLA-DOB, HLA-DPA1, HLA-DPB1, HLA-DQA1, HLA-DQA2, HLA-DQB1, HLA-DQB2, HLA-DRA, HLA-DRB1, HLA-DRB3, HLA-DRB4, HLA-DRB5, HLA-E, HLA-F, HLA-G, HMGCL, HMGCS1, HMGCS2, HOGA1, HPD, HPDL, HSCB, HSD17B10, HSD17B4, HSD17B8, HSDL1, HSDL2, HSP90AA1, HSP90AB1, HSPA13, HSPA5, HSPA8, HSPA9, HSPD1, HSPE1, HTATIP2, HTD2, HTRA2, IARS2, IBA57, IDE, IDH1, IDH2, IDH3A, IDH3B, IDH3G, IDI1, IFI27, IFNG, IFNL1, IFNL3, IGBP1, IGBP1C, IGDCC3, IGDCC4, IGL, IGLL1, IGLL5, IGSF10, IGSF11, IGSF21, IGSF3, IGSF5, IGSF6, IGSF8, IGSF9, IGSF9B, IL10, IL11, IL12A, IL12B, IL13, IL15, IL16, IL17A, IL17D, IL17F, IL18, IL18BP, IL19, IL1A, IL1B, IL2, IL20, IL21, IL22, IL23A, IL24, IL25, IL26, IL27, IL3, IL31, IL32, IL33, IL34, IL36A, IL36B, IL36G, IL37, IL38, IL4, IL40, IL4I1, IL5, IL6, IL7, IL9, ILF2, ILF3, IMMP1L, IMMP2L, IMMT, ISCA1, ISCA2, ISCU, ISLR, ISLR2, ISOC2, ITGA1, ITGA10, ITGA11, ITGA2, ITGA2B, ITGA3, ITGA4, ITGA5, ITGA6, ITGA7, ITGA8, ITGA9, ITGAV, ITGB1, ITGB2, ITGB3, ITGB4, ITGB5, ITGB6, ITGB7, ITGB8, IVD, JCHAIN, KARS1, KGD4, KMO, KRT18, KYAT3, L2HGDH, LACTB, LACTB2, LAMP1, LAMP2, LAP3, LARS2, LDHA, LDHAL6B, LDHB, LDHD, LETM1, LETM2, LETMD1, LGALS3BP, LIAS, LIG3, LIPT1, LIPT2, LMNA, LMNB1, LOC102723407, LOC102724971, LONP1, LPA, LRPPRC, LYPLA1, LYPLAL1, LYRM1, LYRM2, LYRM4, LYRM7, LYRM9, MACROD1, MACROH2A1, MACROH2A2, MAIP1, MALSU1, MAOA, MAOB, MAPT, MARCHF5, MARS2, MASP1, MAT1A, MAVS, MCAT, MCCC1, MCCC2, MCCD1, MCEE, MCL1, MCRIP2, MCU, MCUB, MCUR1, MDH2, ME2, ME3, MECR, MET, METAP1D, METTL15, METTL17, METTL4, METTL5, METTL8, MFF, MFGE8, MFN1, MFN2, MGARP, MGME1, MGST1, MGST3, MICOS10, MICOS13, MICU1, MICU2, MICU3, MIEF1, MIEF2, MIGA1, MIGA2, MIMS1, MIMS2, MIPEP, MISO1, MIX23, MLYCD, MMAA, MMAB, MMADHC, MMP1, MMP13, MMP2, MMP8, MMP9, MMUT, MOCS1, MPC1, MPC1L, MPC2, MPST, MPV17, MPV17L, MPV17L2, MRM1, MRM2, MRM3, MRPL1, MRPL10, MRPL11, MRPL12, MRPL13, MRPL14, MRPL15, MRPL16, MRPL17, MRPL18, MRPL19, MRPL2, MRPL20, MRPL21, MRPL22, MRPL23, MRPL24, MRPL27, MRPL28, MRPL3, MRPL30, MRPL32, MRPL33, MRPL34, MRPL35, MRPL36, MRPL37, MRPL38, MRPL39, MRPL4, MRPL40, MRPL41, MRPL42, MRPL43, MRPL44, MRPL45, MRPL46, MRPL47, MRPL48, MRPL49, MRPL50, MRPL51, MRPL52, MRPL53, MRPL54, MRPL55, MRPL57, MRPL58, MRPL9, MRPS10, MRPS11, MRPS12, MRPS14, MRPS15, MRPS16, MRPS17, MRPS18A, MRPS18B, MRPS18C, MRPS2, MRPS21, MRPS22, MRPS23, MRPS24, MRPS25, MRPS26, MRPS27, MRPS28, MRPS30, MRPS31, MRPS33, MRPS34, MRPS35, MRPS5, MRPS6, MRPS7, MRPS9, MRRF, MRS2, MSMB, MSRA, MSRB2, MSRB3, MT-ATP6, MT-ATP8, MT-CO1, MT-CO2, MT-CO3, MT-CYB, MT-ND1, MT-ND2, MT-ND3, MT-ND4, MT-ND4L, MT-ND5, MT-ND6, MTARC1, MTARC2, MTCH1, MTCH2, MTERF1, MTERF2, MTERF3, MTERF4, MTFMT, MTFP1, MTFR1, MTFR1L, MTFR2, MTG1, MTG2, MTHFD1, MTHFD1L, MTHFD2, MTHFD2L, MTHFS, MTIF2, MTIF3, MTO1, MTPAP, MTRES1, MTRF1, MTRF1L, MTRFR, MTX1, MTX2, MTX3, MUL1, MUTYH, MVB12A, MVB12B, MYG1, MYH9, MYO19, NADK2, NAGS, NARS2, NAXD, NAXE, NBR1, NDUFA1, NDUFA10, NDUFA11, NDUFA12, NDUFA13, NDUFA2, NDUFA3, NDUFA5, NDUFA6, NDUFA7, NDUFA8, NDUFA9, NDUFAB1, NDUFAF1, NDUFAF2, NDUFAF3, NDUFAF4, NDUFAF5, NDUFAF6, NDUFAF7, NDUFAF8, NDUFB1, NDUFB10, NDUFB11, NDUFB2, NDUFB3, NDUFB4, NDUFB5, NDUFB6, NDUFB7, NDUFB8, NDUFB9, NDUFC1, NDUFC2, NDUFS1, NDUFS2, NDUFS3, NDUFS4, NDUFS5, NDUFS6, NDUFS7, NDUFS8, NDUFV1, NDUFV2, NDUFV3, NEU4, NFS1, NFU1, NGRN, NIF3L1, NIPSNAP1, NIPSNAP2, NIPSNAP3A, NIPSNAP3B, NIT1, NIT2, NLN, NLRX1, NME3, NME4, NME6, NMNAT3, NNT, NOA1, NOCT, NPM1, NRDC, NSUN2, NSUN3, NSUN4, NT5DC2, NT5DC3, NT5E, NT5M, NTHL1, NUBPL, NUDT13, NUDT19, NUDT2, NUDT5, NUDT6, NUDT8, NUDT9, OAT, OCIAD1, OCIAD2, OGDH, OGDHL, OGG1, OMA1, OPA1, OPA3, OSBPL1A, OSGEPL1, OTC, OXA1L, OXCT1, OXCT2, OXLD1, OXNAD1, OXR1, OXSM, P4HA1, P4HA2, P4HA3, PABPC5, PAICS, PAM16, PANK2, PARK7, PARL, PARS2, PC, PCBD2, PCCA, PCCB, PCK2, PCOLCE, PCOLCE2, PCSK9, PDCD6IP, PDE12, PDE2A, PDF, PDGFA, PDGFB, PDGFC, PDGFD, PDHA1, PDHA2, PDHB, PDHX, PDK1, PDK2, PDK3, PDK4, PDP1, PDP2, PDPR, PDSS1, PDSS2, PEPD, PET100, PET117, PEX11B, PFKL, PGAM5, PGM1, PGS1, PHB1, PHB2, PHYH, PICK1, PIF1, PIGBOS1, PINK1, PISD, PITRM1, PKM, PLD6, PLEC, PLGRKT, PLOD1, PLOD2, PLOD3, PLPBP, PLPP3, PLSCR3, PMAIP1, PMPCA, PMPCB, PNKD, PNPLA8, PNPO, PNPT1, POLB, POLDIP2, POLG, POLG2, POLQ, POLRMT, POTEE, POU2F2, PPA2, PPIF, PPM1K, PPOX, PPP2R1A, PPTC7, PRDX2, PRDX3, PRDX4, PRDX5, PRDX6, PRELID1, PRELID2, PRELID3A, PRELID3B, PREPL, PRIMPOL, PRKACA, PRKN, PRODH, PRODH2, PRORP, PRSS35, PRXL2A, PSAP, PSD4, PSMC4, PTCD1, PTCD2, PTCD3, PTGES2, PTGR3, PTPMT1, PTRH1, PTRH2, PUS1, PUSL1, PXMP2, PXMP4, PYCR1, PYCR2, PYGL, PYURF, QDPR, QRSL1, QTRT1, RAB24, RAB5IF, RACK1, RARS2, RBFA, RCC1L, RDH13, RDH14, RECQL4, REXO2, RFK, RHOT1, RHOT2, RIDA, RMDN1, RMDN3, RMND1, RNASEH1, ROMO1, RPIA, RPL10, RPL10A, RPL10L, RPL11, RPL12, RPL13, RPL13A, RPL14, RPL15, RPL17, RPL18, RPL18A, RPL19, RPL21, RPL22, RPL22L1, RPL23, RPL23A, RPL24, RPL26, RPL26L1, RPL27, RPL27A, RPL28, RPL29, RPL3, RPL30, RPL31, RPL32, RPL34, RPL35, RPL35A, RPL36, RPL36A, RPL36AL, RPL37, RPL37A, RPL38, RPL39, RPL39L, RPL3L, RPL4, RPL41, RPL5, RPL6, RPL7, RPL7A, RPL7L1, RPL8, RPL9, RPLP0, RPLP1, RPLP2, RPS10, RPS11, RPS12, RPS13, RPS14, RPS15, RPS15A, RPS16, RPS17, RPS18, RPS19, RPS19BP1, RPS2, RPS20, RPS21, RPS23, RPS24, RPS25, RPS26, RPS27, RPS27A, RPS27L, RPS28, RPS29, RPS3, RPS3A, RPS4X, RPS4Y1, RPS4Y2, RPS5, RPS6, RPS7, RPS8, RPS9, RPSA2, RPUSD3, RPUSD4, RRM1, RSAD1, RTL10, RTN4IP1, SAAL1, SAMM50, SARDH, SARS2, SCO1, SCO2, SCP2, SDC1, SDC2, SDC3, SDC4, SDCBP, SDCBP2, SDHA, SDHAF1, SDHAF2, SDHAF3, SDHAF4, SDHB, SDHC, SDHD, SDR39U1, SDSL, SELENOO, SEPTIN4, SERAC1, SERHL2, SERPINE1, SERPINH1, SETD9, SF3A1, SF3A2, SF3A3, SF3B1, SF3B2, SF3B3, SF3B4, SF3B5, SFXN1, SFXN2, SFXN3, SFXN4, SFXN5, SHMT2, SIRT3, SIRT4, SIRT5, SLBP, SLC25A1, SLC25A10, SLC25A11, SLC25A12, SLC25A13, SLC25A14, SLC25A15, SLC25A16, SLC25A18, SLC25A19, SLC25A20, SLC25A21, SLC25A22, SLC25A23, SLC25A24, SLC25A25, SLC25A26, SLC25A27, SLC25A28, SLC25A29, SLC25A3, SLC25A30, SLC25A31, SLC25A32, SLC25A33, SLC25A34, SLC25A35, SLC25A36, SLC25A37, SLC25A38, SLC25A39, SLC25A4, SLC25A40, SLC25A41, SLC25A42, SLC25A43, SLC25A44, SLC25A45, SLC25A46, SLC25A47, SLC25A48, SLC25A5, SLC25A51, SLC25A52, SLC25A53, SLC25A6, SLC30A9, SLC8B1, SLIRP, SMDT1, SMIM20, SMIM8, SNAP29, SND1, SNF8, SNRPA1, SNRPB, SNRPD1, SNRPD2, SNRPD3, SNRPE, SNRPF, SNRPG, SOD1, SOD2, SPATA19, SPATA20, SPG7, SPHK2, SPHKAP, SPIRE1, SPR, SPRYD4, SPTAN1, SPTBN1, SPTLC2, SQOR, SSBP1, STAR, STARD7, STOM, STOML2, STX17, STYXL1, SUCLA2, SUCLG1, SUCLG2, SUGCT, SUOX, SUPV3L1, SURF1, SYNJ2BP, TACO1, TAMM41, TARS2, TCAIM, TDRKH, TEFM, TFAM, TFB1M, TFB2M, TFR2, TFRC, TGFB1, TGFB2, TGFBI, THEM4, THEM5, THG1L, THNSL1, TIMCC, TIMM10, TIMM10B, TIMM13, TIMM17A, TIMM17B, TIMM21, TIMM22, TIMM23, TIMM29, TIMM44, TIMM50, TIMM8A, TIMM8B, TIMM9, TIMMDC1, TK2, TKT, TLN1, TMEM11, TMEM126A, TMEM126B, TMEM143, TMEM14C, TMEM177, TMEM186, TMEM205, TMEM65, TMEM70, TMLHE, TOMM20, TOMM20L, TOMM22, TOMM34, TOMM40, TOMM40L, TOMM5, TOMM6, TOMM7, TOMM70, TOP1MT, TOP3A, TRAP1, TRIAP1, TRIT1, TRMT1, TRMT10C, TRMT2B, TRMT5, TRMT61B, TRMU, TRNT1, TRUB2, TSFM, TSG101, TSPAN6, TSPO, TST, TSTD1, TTC19, TUB, TUBA1A, TUBA1B, TUBA1C, TUBA3C, TUBA3D, TUBA3E, TUBA4A, TUBA8, TUBB, TUBB1, TUBB2A, TUBB2B, TUBB3, TUBB4A, TUBB4B, TUBB6, TUBB8, TUBB8B, TUBD1, TUBG1, TUFM, TWNK, TXN2, TXNRD1, TXNRD2, UBA52, UCP1, UCP2, UCP3, UGP2, UMOD, UNG, UQCC1, UQCC2, UQCC3, UQCC4, UQCR10, UQCR11, UQCRB, UQCRC1, UQCRC2, UQCRFS1, UQCRH, UQCRQ, USP30, VARS2, VCP, VDAC1, VDAC2, VDAC3, VEGFA, VIM, VPREB1, VPS13D, VPS25, VPS28, VPS36, VPS37A, VPS37B, VPS37C, VPS4A, VPS4B, VSIG10, VSIG10L, VSIG2, VSIG4, VSIG8, VTA1, VWA8, WARS2, XPNPEP1, XPNPEP3, YARS2, YBEY, YME1L1, YRDC
Column: 10020_2025_1416_MOESM1_ESM.xlsx-S4-Table_S4_Reference_MISEV_annotation_list_for_human_genes_proteins_into_main_and_subcategories

Genes (658): A2M, ABCA1, ABCC1, ABI1, ACE, ACP2, ACSL4, ACTB, ACTBL2, ACTN4, ACTR1A, ACTR3, ADAM10, ADAM17, ADAM9, ADCY7, ADGRE5, AGRN, AHCY, AHNAK, AKR1B1, ALCAM, ALDOA, ALOX12B, ANPEP, ANXA1, ANXA11, ANXA2, ANXA4, ANXA5, ANXA6, ANXA7, AP1B1, AP2B1, APBB1IP, APCS, APLP2, APOA1, APOB, APOD, APOE, ARF4, ARG1, ARHGAP18, ARHGDIB, ARHGEF1, ARL8B, ARPC1B, ARPC2, ARPC3, ARPC4, ARPC5, ARRDC1, ASAH1, ATP13A3, ATP1A1, ATP1B1, ATP1B3, ATP2B1, ATP2B4, ATP5F1A, ATP5F1B, ATP5F1D, ATP6AP2, ATP6V0D1, ATP6V1A, ATP6V1B2, ATP6V1E1, ATP6V1G1, ATP6V1H, AZGP1, B2M, BASP1, BCAP31, BLVRB, BROX, BSG, BST1, BST2, C1QA, C1QB, C3, C3AR1, C4B, C5AR1, C9, CALML5, CALR, CALU, CANX, CAP1, CAPG, CAPN1, CAPZA1, CAPZA2, CAPZB, CASP14, CAT, CD14, CD163, CD2AP, CD300LF, CD33, CD36, CD37, CD40, CD44, CD46, CD47, CD48, CD53, CD55, CD59, CD63, CD68, CD82, CD83, CD84, CD9, CDC42, CDC50A, CDSN, CFL1, CHI3L1, CHIT1, CHMP4B, CIB1, CLCN7, CLIC1, CLIC4, CLTC, CNDP2, CNP, COLGALT1, COPA, CORO1A, CORO1B, CORO7, COTL1, CPM, CPNE1, CRABP2, CSF1R, CSK, CSTA, CSTB, CSTF1, CTDSP1, CTSB, CTSC, CTSD, CTSL, CTSS, CTSZ, CYBA, CYBRD1, CYFIP1, CYRIB, DCD, DCTN6, DDAH2, DDB1, DHRS7, DIP2B, DNAJA1, DNAJC5, DOCK10, DPP7, DPYSL2, DSC1, DSG1, DSP, ECM1, EEF1B2, EEF2, EFHD2, EHBP1L1, EHD1, EHD4, EIF4A1, EIF4B, EIF5A, EIF6, EMILIN1, EMILIN2, ENDOD1, ENG, ENO1, ENTPD1, EPB41L2, EPB41L3, ERP44, ESD, EVL, EZR, F11R, FABP3, FABP4, FABP5, FASN, FBP1, FCER1G, FCGR1A, FCGR2A, FCGR3A, FCGRT, FERMT3, FGL2, FKBP1A, FLNA, FLNB, FLOT1, FLOT2, FMNL1, FMNL2, FN1, FSCN1, FTH1, FTL, FXN, FYB1, G6PD, GAA, GAPDH, GDF15, GDI2, GGCT, GLIPR2, GM2A, GMFG, GMPR2, GNAI2, GNAI3, GNAS, GNB1, GNB2, GNB4, GNG2, GNS, GOLGA7, GPC4, GPNMB, GRB2, GRN, GSDMA, GSN, GSS, GSTO1, GSTP1, GUSB, H1-4, H1-5, H2AC21, H3-7, H4C1, HCK, HEBP1, HEXA, HEXB, HGS, HK3, HLA-A, HLA-B, HLA-DMB, HLA-DPB1, HLA-DRA, HLA-DRB3, HNRNPA1, HNRNPA2B1, HNRNPM, HP, HRG, HSP90AA1, HSP90AB1, HSP90B1, HSPA1L, HSPA5, HSPA8, HSPB1, HSPD1, HSPE1, HTRA1, HVCN1, ICAM1, ICAM3, IDH1, IFI30, IFNGR1, IGF2R, IGSF6, IGSF8, IQGAP1, ISCU, IST1, ITCH, ITFG1, ITGA3, ITGA4, ITGA5, ITGA6, ITGAL, ITGAM, ITGAV, ITGAX, ITGB1, ITGB2, ITGB3, ITGB5, ITM2B, JAK1, JCHAIN, JUP, KPLCE, KPNB1, KPRP, KRAS, LAIR1, LAMP1, LAMP2, LAMTOR4, LAPTM5, LASP1, LCP1, LDHA, LDHB, LGALS1, LGALS3, LGALS3BP, LGALS7, LGALS9, LILRB4, LIMS1, LIN7C, LMAN2, LMNA, LORICRIN, LPA, LPL, LPXN, LRP1, LSP1, LSR, LST1, LTA4H, LTF, LUC7L2, LYN, LYRM4, LYZ, M6PR, MACROH2A1, MAN2B1, MAP4K4, MAPK1, MARCKS, MDH1, MELTF, MFGE8, MFSD1, MGAT1, MINK1, MMP9, MPO, MPZL1, MRAS, MRC1, MSN, MSR1, MVP, MYH9, MYO1F, MYO1G, MYOF, NAGK, NAPA, NCCRP1, NCEH1, NCKAP1L, NCSTN, NECTIN2, NFS1, NHERF1, NME1, NPC1, NPC2, NRAS, NRP1, NRP2, NUCB1, NUCLEOLIN, NUDC, NUTF2, OSTF1, P2RX4, P2RX7, P4HB, PABPC1, PACSIN2, PARK7, PARP1, PARVG, PCBP1, PCMT1, PDCD6IP, PDIA3, PDIA4, PDIA6, PEBP1, PECAM1, PEPD, PFN1, PGAM1, PGD, PGK1, PHGDH, PI4K2A, PICALM, PIP4K2A, PKM, PKP1, PLA2G7, PLAUR, PLD3, PLEC, PLEKHB2, PLEKHO2, PLG, PLOD1, PLSCR1, PLSCR3, PLTP, PLXNA1, PLXNB2, PLXND1, PNKD, POF1B, PPIA, PPIB, PRDX1, PRDX2, PRDX6, PRH1, PRKAR2A, PSAP, PSMA1, PSMA2, PSMA3, PSMA4, PSMA5, PSMA6, PSMA7, PSMB1, PSMB4, PSMB5, PSMB6, PSMB7, PSMB9, PSMC3, PSMD2, PSMD9, PTGFRN, PTMA, PTPN6, PTPRA, PTPRC, PTPRJ, QSOX1, RAB10, RAB11B, RAB18, RAB1A, RAB21, RAB31, RAB32, RAB35, RAB5A, RAB5B, RAB5C, RAB6A, RAB7A, RAB8A, RAB8B, RAB9A, RAC1, RAC2, RACK1, RALB, RAN, RAP1A, RAP2B, RAP2C, RDX, RGS19, RHBDF2, RHOA, RHOF, RHOG, RNF149, RNH1, RP2, RPL10, RPL10A, RPL12, RPL14, RPL6, RPS12, RPS16, RPS2, RPS27A, RPS4X, RPSA, RRAS, RTN4, S100A10, S100A11, S100A4, S100A6, S100A8, SBSN, SCAMP2, SCAMP3, SCARB2, SDCBP, SELPLG, SERINC5, SERPINA1, SERPINB12, SERPINB3, SF3A1, SFPQ, SH3BGRL, SH3BGRL3, SH3KBP1, SIGLEC7, SIGLEC9, SIRPA, SLC12A7, SLC16A3, SLC17A5, SLC1A5, SLC30A1, SLC30A7, SLC3A2, SLC43A3, SLC44A2, SLC4A2, SLC7A5, SNAP23, SNAP29, SNRPD3, SNRPF, SNTB1, SNX12, SNX17, SNX18, SNX27, SNX3, SPP1, SPRR1B, SPRR2G, SQSTM1, SRC, SRGAP2, SRGN, SRI, SRSF7, SSBP1, ST13, ST14, STAMBP, STARD3NL, STIP1, STK10, STOM, STX12, STX4, STX7, STX8, STXBP2, SYK, SYNGR2, TAGLN2, TALDO1, TAOK1, TBC1D10B, TBCA, TCIRG1, TF, TFG, TFRC, TGFBI, TGM1, TGM2, TGM3, TGOLN2, TIMP1, TIMP2, TKT, TLN1, TMBIM1, TMSB4X, TNFAIP3, TNIK, TNS3, TOLLIP, TOM1, TPI1, TPM4, TRPV2, TSG101, TSPAN14, TSPAN31, TTYH2, TTYH3, TUBA1C, TUBA4A, TUBB, TXNDC5, TXNRD1, TYMP, TYROBP, UBA1, UBE2D3, UBE2N, UBL3, USO1, VAMP3, VAMP8, VASP, VAT1, VCAN, VCL, VCP, VDAC2, VIM, VPS25, VPS28, VPS29, VPS37B, VTA1, VTI1B, VTN, WARS1, WASF2, WBP2, WDR1, WIPF1, YBX1, YKT6, YWHAB, YWHAE, YWHAG, YWHAH, YWHAQ, YWHAZ, ZDHHC20, ZDHHC5, ZYX
Column: 10020_2025_1416_MOESM1_ESM.xlsx-S6-Unnamed_1

Genes (911): A1BG, AAK1, ABCD2, ABCF1, ABI1, ABTB2, ACAA1, ACAD9, ACADM, ACAP2, ACE, ACLY, ACOT1, ACOT9, ACSL1, ACSL3, ACSL4, ACSS2, ACTB, ACTN1, ACTN4, ADA, ADA2, ADAM9, ADAR, ADCY7, ADD1, ADH5, ADK, ADPGK, ADPRS, AHCY, AHSA1, AIF1, AIMP1, AIMP2, ALDH2, ALDOA, ALG5, AMBP, AMPD2, AMPD3, ANXA1, ANXA2, ANXA3, ANXA4, ANXA5, ANXA6, ANXA7, AP1B1, AP1G1, AP1G2, AP1M1, AP2A2, AP2B1, AP3B1, AP3D1, AP3M1, AP3S1, APEH, APEX1, APH1A, APH1B, APMAP, APOA1, APOA2, APOB, APOBR, APOL2, APOL3, ARAF, ARAP1, ARCN1, ARF4, ARF5, ARF6, ARHGAP45, ARL3, ARL6IP5, ARMC8, ARPC2, ARPC3, ARPC4, ARPC5, ARRB2, ASAH1, ASAP1, ASNS, ASPH, ATG3, ATG7, ATM, ATP5MG, ATP5PD, ATP5PO, ATP6AP2, ATP6V1D, AVL9, AZGP1, B3GALT4, BAG3, BANF1, BAX, BCAM, BCAT1, BEX3, BID, BIN2, BLMH, BOLA2, BRCC3, BTK, BUB3, C1QA, C1QB, C1QC, C1R, C1S, C2, C2CD5, C3AR1, C6orf58, CAB39, CAMP, CAND1, CAP1, CAPZB, CARM1, CASP1, CASP3, CASP7, CBL, CBR1, CBX3, CCDC88A, CCL18, CCM2, CCN6, CCT6A, CD101, CD14, CD1B, CD300E, CD300LF, CD38, CD3E, CD4, CD47, CD48, CD55, CD58, CD69, CD70, CD86, CDC42, CDC42BPB, CDK17, CDSN, CELF1, CELF2, CFB, CHID1, CHIT1, CISD2, CKAP4, CLIC4, CLINT1, CLPB, CMPK2, CNDP2, CNN2, CNNM3, CNNM4, CNP, CNPY2, CNPY3, COASY, COPA, COPB1, COPB2, COPE, COPG1, COPS4, COPS5, COPS6, COPS7B, COPS8, COPZ1, CORO7, COTL1, COXFA4L3, CPNE1, CPNE2, CPNE3, CPNE6, CPNE8, CPSF6, CPSF7, CPT1A, CPT2, CPVL, CRKL, CRYL1, CSDE1, CSE1L, CSN2, CSRP1, CTBP1, CTDP1, CUL1, CUL2, CUL5, CXCL5, CXCR4, CYB5A, CYB5B, CYBC1, CYCS, CYRIA, CYRIB, DAD1, DAPP1, DBNL, DCD, DCK, DCPH1, DCTN1, DCTN2, DCTN3, DCTN6, DCUN1D3, DDB1, DDOST, DDX1, DDX21, DDX5, DDX60, DECR1, DERA, DERPC, DGKZ, DHX58, DHX9, DLD, DMXL2, DNM1L, DNPH1, DOCK2, DOCK4, DOCK5, DOCK7, DOCK8, DOK2, DPM3, DPP3, DPP9, DSG1, DTX2, DUS3L, EBI3, ECH1, ECM1, EEA1, EEF1B2, EEF1D, EEF1G, EEF2, EEFSEC, EFHD2, EFR3A, EHD1, EIF3A, EIF3B, EIF3E, EIF3H, EIF3I, EIF3J, EIF3K, EIPR1, ELAVL1, ELMO1, ELMO2, ELOC, ELP1, EMC1, EMC2, EPHB2, ERAP1, ERMP1, ERP29, ERP44, ERVMER34-1, ESYT1, ESYT2, ETFA, ETFB, ETHE1, EVI2B, EVL, EXOC1, EXOC4, EXOC5, EXOC7, EXOC8, F13A1, FABP4, FAS, FBLN5, FBXO6, FBXW11, FCGBP, FCGR1A, FCHO2, FCN1, FDPS, FES, FGD2, FGD3, FGD4, FGL2, FKBP2, FKBP3, FKBP5, FLII, FLNA, FLNB, FLOT1, FMNL1, FN1, FNBP1, FOLR1, FOLR2, FRMD8, FRYL, FSCN1, FUBP1, FUBP3, FXN, FXR1, G3BP1, G3BP2, G6PD, GAA, GALE, GALK1, GANAB, GBP1, GBP2, GBP5, GCH1, GCN1, GET3, GFM1, GFPT1, GGH, GGT1, GHDC, GIT1, GIT2, GMDS, GMIP, GMPPA, GMPPB, GNA11, GNA15, GNAI2, GNAQ, GNB1, GPD2, GPR84, GPX1, GPX4, GRHPR, GRIK4, GSDMA, GSDME, GSK3A, GSK3B, GSTK1, GSTM1, GSTM3, GSTO1, GSTP1, GSX1, GYS1, HADHA, HADHB, HCFC1, HCK, HCST, HDAC2, HDAC6, HELZ2, HERC5, HINT3, HK1, HK2, HK3, HLA-B, HLA-C, HLA-DPA1, HLA-DPB1, HLA-DRB3, HM13, HMGB1, HMGCL, HNRNPD, HNRNPF, HNRNPK, HNRNPL, HNRNPM, HNRNPR, HNRNPU, HPRT1, HSD17B10, HSPA9, HTT, HUWE1, HYCC2, HYOU1, ICAM1, ICAM3, IDE, IDH3A, IFI44, IFIH1, IFIT1, IFIT2, IFIT3, IFIT5, IGF1R, IKBKB, IL16, IL3RA, ILF2, ILF3, ILK, IMPA1, INHBA, INPP5D, IPO5, IPO7, IPO9, IRF9, ISCU, ISG15, ISG20, ISOC1, ITIH2, ITM2B, ITPR1, IVNS1ABP, JAK2, KHSRP, KIF1B, KIF2A, KLC1, KNG1, KPNB1, KYNU, LACTB, LAMP2, LASP1, LBR, LCMT1, LCP2, LDHA, LDHB, LEMD2, LFNG, LHPP, LMAN1, LMAN2, LMNB1, LPXN, LRCH1, LRCH3, LRCH4, LSS, LST1, LYN, LYRM4, MAGT1, MANF, MAP1S, MAPK3, MARK2, MASP1, MAT2B, MATR3, MBNL1, MEMO1, MERTK, MESD, MFSD1, MGAT2, MGST1, MLEC, MMP12, MMP14, MNDA, MOB2, MOGS, MPZL1, MRC1, MRE11, MSLN, MT-CO2, MT-CYB, MTA2, MTCH2, MTOR, MVP, MX1, MX2, MYADM, MYDGF, MYH10, MYH9, MYL6, MYO1F, MYO1G, MYO9B, NAA15, NADK, NAGK, NAMPT, NCBP1, NCEH1, NCF4, NCKAP1, NCLN, NDRG3, NEK7, NET1, NFAM1, NFKB1, NFKB2, NFKBIE, NFS1, NINJ1, NIT1, NIT2, NME1, NME2, NMI, NMT1, NOMO1, NOP56, NOP58, NPC2, NPLOC4, NRBP1, NRDC, NUB1, NUCB2, NUDC, NUDT21, NUDT5, NUMB, NUP54, NUTF2, OAS1, OAS2, OAS3, OASL, OGT, OPA1, OPTN, OSBP, OSTF1, OTUB1, OXSR1, P2RX4, P2RX7, PABPC1, PABPC4, PADI2, PAFAH1B1, PAK2, PANX1, PARP9, PARVG, PBDC1, PCBP1, PCNA, PDCD6, PDE12, PDIA3, PDIA4, PDIA6, PDXK, PELP1, PFDN1, PGK1, PGM1, PGM3, PGP, PHB1, PHB2, PI4KA, PILRA, PIMREG, PIN4, PKN1, PKP1, PLAUR, PLD2, PLEK, PLIN3, PLOD3, PLPP3, PLS1, PML, PNPT1, POLR2L, PON1, PPIB, PPIG, PPM1F, PPP1CA, PPP1CB, PPP2R1A, PPP4R1, PPP5C, PRAM1, PRDX1, PRDX2, PRDX3, PRDX4, PRDX5, PRDX6, PREB, PREX1, PRMT1, PROS1, PRPF19, PRPS1, PSD4, PSMD1, PSMD2, PSMD3, PSMD4, PSMD5, PSMD6, PSMD7, PSMD8, PSMD9, PSME1, PSME2, PSME3, PTAFR, PTBP1, PTBP3, PTPRE, PTPRJ, PURA, PVR, PYGB, QNG1, QSOX1, RAB10, RAB12, RAB13, RAB14, RAB18, RAB20, RAB21, RAB29, RAB31, RAB34, RAB35, RAB43, RAB4B, RAB5A, RAB8A, RAB8B, RAB9A, RAC1, RAC2, RACK1, RALA, RALB, RAN, RAP2A, RAP2B, RASA2, RASA3, RBCK1, RBM14, RBM47, RBP2, RDH11, RECK, REEP5, REL, RELB, RENBP, RER1, RFTN1, RGS11, RHOA, RHOG, RIC8A, RIGI, RIN3, RIPK1, RIT1, RNF13, RNF31, RNPS1, ROCK1, RPL14, RPN1, RPN2, RRAGA, RRBP1, RSAD2, RTN3, RTN4, SAA4, SAMD9, SAR1A, SCARF1, SCIN, SCN2A, SCP2, SCPEP1, SCRIB, SDC2, SDHA, SDSL, SEC13, SEC62, SEPTIN7, SF3B1, SF3B3, SFPQ, SFXN3, SGPL1, SHPK, SIPA1, SIRPB1, SKAP2, SKIC2, SLC25A6, SLC26A3, SLC30A7, SLC43A2, SLC44A1, SLPI, SMAP2, SMC3, SNF8, SNRPD2, SNRPD3, SNTB2, SNX17, SNX2, SNX27, SNX9, SOAT1, SON, SPAG1, SPART, SPCS1, SPCS2, SPG21, SPTBN1, SQOR, SRP14, SRP68, SRP72, SRPRB, SRRM1, SRRM2, SRRT, SRSF2, SRSF5, SRSF6, SRSF7, SSRP1, STAM, STAT1, STAT2, STAT3, STAT4, STAT6, STIM1, STING1, STIP1, STK24, STK26, STK38, STK4, STMN1, STRN, STT3A, STT3B, STX11, SULT1A1, SUN2, SURF4, SYK, SYPL1, TAOK3, TAP1, TAP2, TAPBP, TBCD, TBK1, TBL2, TBXAS1, TECR, TGM2, THEM6, THOC6, TIGAR, TKT, TLN1, TLR2, TMC6, TMCO1, TMED1, TMED4, TMED7, TMED9, TMOD3, TMX1, TMX3, TMX4, TNFAIP6, TNIK, TNIP1, TNPO1, TNPO3, TOP1, TOR1B, TPD52L2, TPM4, TPMT, TPP2, TRADD, TRAF1, TRAF7, TRAP1, TREM1, TRIM21, TRIM28, TTC7A, TTC7B, TTYH2, TTYH3, TUFM, TWF1, TXNL1, TXNRD1, TYRP1, UBA3, UBA5, UBA6, UBA7, UBE2K, UBE2M, UBE2Z, UBR4, UFL1, UMPS, UPF1, UPP1, UQCRB, UQCRC1, UQCRC2, USP9X, UTRN, VAMP5, VASP, VAV1, VBP1, VCL, VDAC1, VDAC2, VDAC3, VPS11, VPS16, VPS18, VPS29, VPS35, VPS41, VPS4A, VPS4B, WDFY1, WDR1, WDR11, WDR18, WDR26, WDR37, WDR48, WDR7, WDR81, WWP2, XPO1, XPO7, XRCC5, XRCC6, XRN1, YKT6, ZMPSTE24, ZNRF2, ZYX, ZZEF1
Column: 10020_2025_1416_MOESM1_ESM.xlsx-S8-Unnamed_1

Paper: PMC12875045 (part 1 of 2)
